Paper: PMC13547753
Source: Rummagene, which extracts columns of genes from supplementary tables. Genes are given as human symbols even where the study used another organism, and not in the table's order.

Column: v1.xml-Table_1-Primer
Genes (17): ATP1A1 ATP1A2 ATP1A3 ATP1A4 ATP1B1 ATP1B2 ATP1B3 FXYD1 FXYD2 FXYD3 FXYD4 FXYD5 FXYD6 FXYD7 RPL7 TBP UBB
